Gene lists read by software from the paper's tables and supplementary files (Rummagene). Names were converted to human gene symbols, whatever the organism studied; row order is not kept.

Genes (337): A2M, ACAA1, ACOT13, ACTA1, ACTN4, ACVRL1, ADD2, ADGRG5, AFAP1L2, AIF1, ALOX15, ARL2BP, ART5, ASB1, ASNS, ATG4A, ATP10A, ATP4B, ATP5F1E, ATP5PF, ATXN7, BGN, BHLHA15, BHLHE40, BLVRB, BNIP3L, BOLA3, BPIFB1, BRK1, CA1, CA2, CALD1, CAPN5, CARMIL3, CASP3, CAT, CBFA2T3, CCDC42, CCL19, CCL2, CCL23, CCL3L1, CCL4, CCND2, CCNDBP1, CCR2, CCR5, CD1D, CD59, CD6, CD8A, CD93, CFB, CHAC2, CIRSR, CKB, CLEC17A, CLIC2, CLU, CMAS, CMPK2, COL1A2, COL3A1, COLQ, CPEB4, CREG1, CRISP3, CRTAM, CSF1R, CSF3, CST3, CST6, CTIF, CTNND1, CTSL, CWF19L2, CXCL10, CXCL13, CXCL2, CXCL8, CXCL9, CXCR6, CYB5A, CYP2J2, DCAF12, DCN, DCUN1D1, DDAH1, DDIT4L, DENND4A, DHCR24, DPEP1, DRC10, DUSP4, DYNLL1, DYRK3, ECM1, EIF1, ELOVL5, ENDOD1, ENTREP1, EPB41, EPB42, ERMAP, F11R, F2R, FAH, FAM149A, FBXO7, FBXO9, FECH, FGL2, FIS1, FKBP5, FOS, FOXO3, FRMD4B, FUCA1, FXYD2, G0S2, GABARAPL2, GALNT7, GAREM2, GATA1, GBP4, GBP5, GBP6, GFI1, GFRA3, GGT1, GK5, GLRX5, GLS, GLUL, GMPR, GNAZ, GPER1, GPR146, GPR34, GRN, GSTO1, GZMA, GZMK, HAGH, HAVCR2, HBE1, HEMGN, HEPH, HIPK1, HRH4, ICAM4, IDO1, IGF2R, IKZF3, IL12RB2, IL1A, IL1B, IRF5, ISCA1, ITGA2B, ITGB3, JAKMIP1, JOSD2, JUN, KIAA0513, KIF23, KIT, KLF1, KLHDC8A, KPNA1, LAG3, LGALS7, LIPG, LIX1, LMNA, LPXN, LRRC28, LTBR, LTF, MAB21L4, MAP1LC3B, MAX, MED8, MINDY1, MIOX, MKRN1, MMP14, MOB1B, MPEG1, MPP1, MPST, MT-ND6, MT2A, MYD88, MYL9, NAA40, NCOA4, NCOA7, NFE2L3, NHEJ1, NIBAN3, NIN, NKG7, NME4, NOS2, NPM2, NRARP, NT5C3A, NT5M, NTAN1, OASL, OLFM1, OLR1, OSBPL3, OSM, PARVB, PBX1, PDCD4, PDZD4, PER1, PF4, PHOSPHO1, PINK1, PITHD1, PKIG, PLA2G2D, PLCG1, PLCL2, PLEKHO1, PLOD1, PLXNB3, PNOC, PNP, PPA1, PPM1J, PPP2CA, PRDX2, PRF1, PRRT2, PRXL2A, PSME4, PTP4A2, PTX3, PYCARD, PYY, R3HDM4, RAB11FIP5, RAB3IL1, RAD23A, RAMP2, RASGEF1A, REEP1, REEP2, RETN, REXO2, RFESD, RFX5, RGS1, RHAG, RIPOR3, RIPPLY3, RMND5A, RND1, RNF10, RNF11, RNF145, ROPN1L, RORA, RPS6KA2, RUNDC3A, RUNX3, S1PR5, SAA4, SAMD3, SAMSN1, SEC62, SEMA4D, SERPINB9, SERPINF1, SESN3, SEZ6L2, SH3BGR, SH3GLB2, SLAMF7, SLC19A1, SLC22A23, SLC25A21, SLC25A37, SLC25A38, SLC37A2, SLC39A14, SLC39A5, SLC49A3, SLC4A1, SLCO2B1, SMIM5, SMOX, SNX15, SNX3, SORT1, SPINK4, SPTB, SYT3, TAGLN, TAL1, TAX1BP1, TBX21, TENT5C, TESC, TFDP2, TIMP1, TMCC2, TMOD1, TNFAIP6, TNFRSF18, TNFSF13, TNIP2, TNNI1, TNS3, TPPP3, TRAF2, TRAK2, TRIM47, TRIM58, TSPAN9, TUBA1B, TUBA4A, UBD, UBE2O, UMODL1, UROD, VASH1, VAT1, VWF, XPO7, YPEL4, ZNF385A
Column: Table1.XLSX-T11_T12_vs_T04_T05_T06-gene_name
Caption: be differentially expressed in the whole blood samples of DPL and Landrace pigs. 64.2% (32**1**)  Click here for additional data file

Genes (26): ACOD1, CCL19, CCL2, CCL23, CCL3L1, CCL4, CCR2, CCR5, CFB, CSF1, CSF1R, CXCL10, CXCL13, CXCL2, CXCL8, CXCL9, CXCR6, HAVCR2, IL12RB2, IL1A, IL2RB, IRF5, SAA4, TNFRSF18, TRAF2, TRAF3
Column: fmicb-07-01992.nxml--Gene
Caption: as IL1α, IL1β, CXCL8, CXCL10, CCL19, CXCR6 (The DPL/Landrace gene ratios were 3.33-, 1.74-, **5**)  Detailed information of the 29 major immune relevant DEGs in response to CpG ODN stimulation in DPL and Landrace pigsTRAF3TNFRSF18IL12RB2TRAF2IL1B1IL1ACXCL8CXCL2CXCL10IRG1CCL19CXCR6CSF1RIRF5CCL4CCL3L1CCL23CCL2SAA4Myd88CXCL9CCR2CCR5CFBCSF1CXCL13HAVCR2IL2RB

Paper: PMC5156958
